Paper: PMC3337070
Gene lists read by software from the paper's tables and supplementary files (Rummagene). Names were converted to human gene symbols, whatever the organism studied; row order is not kept.

Column: tp201230x1.doc-0-Gene
Caption: Click here for additional data file
Genes (18): HTR5A, SNX17, DDC, HTR3C, SLC6A4, HTR1F, HTR3A, HTR3B, ADAM9, HTR1E, TPH2, HTR1D, HTR2C, TPH1, HTR3E, HTR3D, HTR2A, PGK1
